Paper: PMC9201339
Gene lists read by software from the paper's tables and supplementary files (Rummagene). Names were converted to human gene symbols, whatever the organism studied; row order is not kept.

Column: Table_1.xlsx-Table_S4-Unnamed_1
Caption: cetuximab plus FOLFOX6 administration, CAPOX administration, bevacizumab plus CAPOX administration, and CAPIRI administration ( **Supplementary Table S1**)  Click here for additional data file
Genes (50): APOD KRT81 MASP1 ASGR2 SRGN RNASE4 SOD1 PFN1 CRISP3 ARF5 F5 APMAP NEO1 APOB TAGLN2 SSC5D TGFBI CSF1R UMOD BLVRB SFTPB FGL1 ISLR CACNA2D1 GAPDH GPLD1 CDH1 KIF21A TCN1 IGFBP7 YWHAE ICAM1 MMRN2 C3 COL6A1 IGF1 ACTB CD99 GSN ADAMTSL4 FLNA KRT14 LRP1 ICAM2 IGLL1 DSG2 CALR MINPP1 PEBP4 CHL1

Column: fimmu-13-921317.nxml--Element_1
Caption: The clinical information of the 20 recruited patients was listed in **Table 1**  The details of significant correlations related to proteins or MgKRT81TCN1IGLV2.14MASP1ACTBICAM2MINPP1KIF21ACDH1SSC5DIGHV2.5SFTPBKRT14TAGLN24DN
Genes (10): TAGLN2 KIF21A GPLD1 GSN MINPP1 CSF1R SFTPB PFN1 FLNA IGFBP7

Column: fimmu-13-921317.nxml--Element_2
Genes (12): KIF21A ACTB SSC5D MINPP1 KRT14 MASP1 CDH1 KRT81 TCN1 SFTPB TAGLN2 ICAM2
